Gene lists read by software from the paper's tables and supplementary files (Rummagene). Names were converted to human gene symbols, whatever the organism studied; row order is not kept.

Genes (22): CCL2, CCL27, CCL5, CCL7, CSF1, CXCL10, CXCL9, HGF, IL10, IL13, IL17A, IL18, IL2, IL4, IL5, IL6, IL7, IL9, KITLG, MIF, TNFSF10, VEGFA
Column: DataSheet_1.docx-1-Abbreviations; DataSheet_1.docx-4-Cytokines_Growth_factors
Caption: data from GWAS on inflammatory cytokines and telomere length, with explicit characteristics listed in **Supplementary Table S1**  Click here for additional data file

Paper: PMC10628532
